Paper: PMC7432207
Source: Rummagene, which extracts columns of genes from supplementary tables. Genes are given as human symbols even where the study used another organism, and not in the table's order.

Column: ijms-21-05207.nxml--Biomarkers
Caption: recorded correlating with a marked increase in the expression levels of COX2 and p-STAT3 (**Table 1**)  Biomarkers associated with tumor-associated macrophages in OSMMP-9COX2STAT3CD163CCL18CD209IL-6CCL22IL-10TGFB2CD206
Genes (11): CCL22, CCL18, CD163, TGFB2, IL10, MMP9, IL6, MRC1, MT-CO2, CD209, STAT3
